Paper: PMC9547065 (part 3 of 3)
Source: Rummagene, which extracts columns of genes from supplementary tables. Genes are given as human symbols even where the study used another organism, and not in the table's order.

Column: 41467_2022_33427_MOESM6_ESM.xlsx-eQTLS_overlapping_SEs-eGene
Caption: that are potentially relevant for retinal gene regulation, we incorporated 14,859 previously reported retina eQTLs**3**  Supplemental Data 3
Genes (614): ABCA4, ABHD17C, ABLIM1, ABLIM3, ACBD4, ACO2, ACSL1, ACSL6, ADD2, ADD3, ADGRV1, AGAP1, AGPAT3, AGT, AIPL1, AK2, AKAP1, AKAP6, AKAP7, AKAP8, ALAD, ALG11, ALG9, ALKBH5, AMT, ANK2, ANKRD27, ANKRD53, ANO2, ANXA4, ANXA6, APTX, ARFIP1, ARHGAP1, ARHGAP10, ARHGAP12, ARHGAP19, ARHGAP29, ARHGEF10L, ARHGEF12, ARHGEF19, ARHGEF7, ARIH2, ARL16, ARL3, ARL4D, ARL5B, ARL6IP4, ATG12, ATG7, ATP11B, ATP2C1, ATP6V0D2, ATP7B, ATP8A1, B3GAT3, BBLN, BBS12, BCDIN3D, BCL2L11, BCL2L13, BEST1, BIN1, BIRC7, BMAL1, BRSK2, BSPH1, BSPRY, BZW2, C10orf95, C2orf42, C6orf132, CA3, CABLES1, CABP1, CABP5, CACNA2D4, CACNB2, CAPN5, CAPS, CASC3, CBX3, CCDC18, CCDC6, CCDC69, CCS, CD109, CD47, CDH2, CDH22, CDK5R2, CDK8, CDPF1, CECR2, CEP104, CEP95, CERKL, CERS4, CFAP97, CHD7, CHFR, CIPC, CLASP2, CLEC4F, CLIC4, CLMB, CLPB, CLSTN1, CNGB1, CNOT6L, CNOT7, CORO1B, CPE, CPEB4, CPLX4, CPNE6, CRB2, CRIM1, CROCC, CRX, CSNK1E, CTDSP1, CUEDC1, CYB5R1, CYP26A1, CYP26C1, CYP27B1, CYP46A1, DCAF4, DCAKD, DDX5, DFFB, DISC1, DLG4, DLK2, DNAJB6, DNAJC6, DNM1, DNMT3A, DOT1L, DPAGT1, DPM2, DPYSL3, DSCAML1, DTNBP1, DUSP8, DYNC2I1, DYRK1A, EBPL, ECHDC2, EFNB2, EFR3A, EGLN2, EHD4, ELMO2, ELSPBP1, EML1, EML2, EPS15L1, ERCC1, ERN1, ERO1A, ESRRB, ETFA, EVI5L, EXOC6, EZH2, FAM168A, FAM20C, FAM91A1, FARP2, FBXL5, FBXO31, FBXO42, FGD4, FGF2, FKBP14, FKBP5, FNIP2, FOSL2, FRAT1, FRMD4B, FSD1L, FSTL1, GABARAPL1, GAS7, GEM, GEMIN7, GNGT1, GOLGA3, GPC6, GPD2, GPRIN1, GPSM1, GRAMD1B, GSTZ1, GTF2IRD2, GUCY2D, HABP4, HACD1, HAPLN3, HBEGF, HEG1, HERC3, HEXA, HEY1, HHIPL1, HIP1R, HIVEP1, HK1, HNRNPA0, HPCA, HPR, HPS4, HS6ST1, HSBP1L1, HSDL1, HSP90AA1, HSPB1, HTRA1, HYAL1, IFT122, IFT57, IGDCC4, IGHMBP2, IGSF9, IL18BP, ILRUN, IMPDH1, INTS5, IP6K3, IRF2BPL, JAG1, JMJD6, KAT2B, KCNH2, KCNQ1, KCNV2, KDM3B, KDM5B, KIAA1549, KIAA1614, KIAA1958, KIF1A, KIF1B, KIRREL1, KLF16, KLF6, KLHL8, KLKB1, KLRD1, KRABD2, KRT39, LAPTM4B, LASP1NB, LCA5L, LDB1, LDLR, LGALSL, LINGO1, LINGO3, LNP1, LNX2, LPCAT1, LPGAT1, LRIT1, LRP2BP, LRRC8A, LSM10, LSM12, MAB21L1, MACROH2A1, MADD, MAK, MAP1LC3B, MAP1LC3B2, MAP3K10, MAP6, MAPKAPK2, MAPKAPK5, MARCHF1, MATN2, MEAK7, MECR, MED18, MEGF9, METTL25B, MLEC, MLLT1, MMAB, MON1B, MPHOSPH9, MPP4, MREG, MRPL37, MRPS10, MRTFA, MSL1, MTCL1, MTCL2, MTMR7, MTOR, MTRF1L, MTUS1, MTX1, MVB12B, MXRA7, MYH15, MYO18A, MYO1D, MYO5B, MYO6, MYO7A, MYO9A, NAA38, NAF1, NAPSA, NAV1, NBEA, NBPF1, NCAPD3, NCEH1, NCKIPSD, NCOA1, NCOR2, NDRG1, NDUFA11, NDUFAF6, NECAB3, NECTIN1, NEURL1, NEUROD1, NFATC3, NIPAL1, NKPD1, NMNAT3, NMT1, NMUR1, NOL4L, NPAS4, NR1I2, NRG4, NTM, NUDT19, NXNL1, OBSCN, ODF2, P3H3, PABPC4, PADI2, PAK4, PAQR4, PARD6B, PAX2, PCARE, PCBD2, PCBP3, PCBP4, PCSK4, PDC, PDCD6IP, PDZD8, PEBP1, PEX14, PFKP, PGBD1, PGF, PHF19, PHF5A, PHLPP1, PITPNM2, PITPNM3, PITRM1, PKDCC, PKP1, PLA2G4C, PLAAT3, PLCXD2, PLEKHA7, PLEKHA8, PLEKHB1, PLS1, PLXDC1, PLXDC2, PNPLA7, PNRC2, PODN, POLE4, POLR3H, POU2F1, POU6F1, PPARA, PPCDC, PPEF2, PPIL3, PPP1CB, PPP2R2B, PPP3CC, PPP3R1, PPT1, PRCD, PRDX5, PRKAA2, PRKAB1, PRKAR1B, PRKD3, PRMT1, PRMT2, PRMT7, PRNP, PROM1, PRPF19, PRPH2, PRR36, PSAP, PSKH2, PSMB5, PTGDS, PTGR3, PTPN13, PTPN20, PTPN9, PUM3, PYGL, QPCT, QSOX2, RAB1B, RAB8B, RAD50, RAD9A, RALGPS2, RANGAP1, RASL12, RASSF2, RAX, RBBP5, RBP7, RCE1, RCN3, RCVRN, RD3, RDH8, REEP2, REXO1, RGR, RGS9BP, RHOF, RICTOR, RIMBP2, RNF150, RNF19B, RNF215, RNF6, RP1L1, RPGRIP1, RPL10A, RPL26, RPL30, RPL37, RPN2, RPP25, RPS10, RRP1B, RRP7A, RSU1, RTN4, RUSC2, SATB1, SCAMP5, SCAPER, SCN2B, SDC3, SDC4, SEC14L3, SEC16B, SEL1L3, SELENOI, SEMA4G, SETD3, SEZ6L2, SF3A2, SFI1, SGMS1, SH3BGRL2, SH3TC2, SIPA1L2, SIRPA, SIRPB1, SLC17A7, SLC1A7, SLC20A1, SLC23A2, SLC27A1, SLC35B2, SLC35E1, SLC44A2, SLC66A2, SLC7A2, SLC9D1, SLX4IP, SMIM20, SMU1, SNAP25, SNAPC4, SNN, SNU13, SNUPN, SNX25, SOWAHA, SPATS2L, SPOPL, SPRTN, SPRYD7, SPTBN1, ST3GAL3, ST6GALNAC2, STK35, STK39, STX4, SUDS3, SUSD3, SUSD6, SYCE1L, SYT6, TAB1, TADA2B, TBKBP1, TDRD7, TEAD3, TEF, TENT4A, TEX261, TFCP2, TFPI2, TIGD4, TJP2, TLE4, TLN2, TLR4, TMCC2, TMEM106A, TMEM108, TMEM109, TMEM151A, TMEM229B, TMEM50B, TMEM54, TMX4, TNFAIP3, TP53INP1, TPD52, TPM1, TPRG1L, TRAF1, TRAK1, TRIB2, TRIM13, TRIM62, TRIP4, TRMT9B, TSPAN3, TTLL4, TUB, TULP1, TULP4, TXNDC15, UBE2QL1, UBE3B, UBE4B, UBR2, UCKL1, UCP2, UMPS, UNC5C, UQCC2, USP10, VAMP2, VDAC1, VEZT, VGLL4, VLDLR, VMAC, VPS11, VPS26A, VPS37A, VPS37B, VPS37C, WDFY2, WDR5, WHRN, WIPF2, WNT10A, YBEY, YBX3, YKT6, YPEL5, YWHAZ, ZBTB1, ZBTB38, ZC3H7A, ZCCHC14, ZDHHC2, ZFYVE28, ZNF22, ZNF32, ZNF385B, ZNF395, ZNF439, ZNF444, ZNF554, ZNF609, ZNF782, ZNF787, ZPR1

Column: 41467_2022_33427_MOESM6_ESM.xlsx-eQTLS_overlapping_SEs-eGene_ID
Caption: that are potentially relevant for retinal gene regulation, we incorporated 14,859 previously reported retina eQTLs**3**  Supplemental Data 3
Genes (616): ABCA4, ABHD17C, ABLIM1, ABLIM3, ACBD4, ACO2, ACSL1, ACSL6, ADD2, ADD3, ADGRV1, AGAP1, AGPAT3, AGT, AIPL1, AK2, AKAP1, AKAP6, AKAP7, AKAP8, ALAD, ALG11, ALG9, ALKBH5, AMT, ANK2, ANKRD27, ANKRD53, ANO2, ANXA4, ANXA6, APTX, ARFIP1, ARHGAP1, ARHGAP10, ARHGAP12, ARHGAP19, ARHGAP29, ARHGEF10L, ARHGEF12, ARHGEF19, ARHGEF7, ARIH2, ARL16, ARL3, ARL4D, ARL5B, ARL6IP4, ATG12, ATG7, ATP11B, ATP2C1, ATP6V0D2, ATP7B, ATP8A1, B3GAT3, BBLN, BBS12, BCDIN3D, BCL2L11, BCL2L13, BEST1, BIN1, BIRC7, BMAL1, BRSK2, BSPH1, BSPRY, BZW2, C10orf95, C2orf42, C6orf132, CA3, CABLES1, CABP1, CABP5, CACNA2D4, CACNB2, CAPN5, CAPS, CASC3, CBX3, CCDC18, CCDC6, CCDC69, CCS, CD109, CD47, CDH2, CDH22, CDK5R2, CDK8, CDPF1, CECR2, CEP104, CEP95, CERKL, CERS4, CFAP97, CHD7, CHFR, CIPC, CLASP2, CLEC4F, CLIC4, CLMB, CLPB, CLSTN1, CNGB1, CNOT6L, CNOT7, CORO1B, CPE, CPEB4, CPLX4, CPNE6, CRB2, CRIM1, CROCC, CRX, CSNK1E, CTDSP1, CUEDC1, CYB5R1, CYP26A1, CYP26C1, CYP27B1, CYP46A1, DCAF4, DCAKD, DDX5, DFFB, DISC1, DLG4, DLK2, DNAJB6, DNAJC6, DNM1, DNMT3A, DOT1L, DPAGT1, DPM2, DPYSL3, DSCAML1, DTNBP1, DUSP8, DYNC2I1, DYRK1A, EBPL, ECHDC2, EFNB2, EFR3A, EGLN2, EHD4, ELMO2, ELSPBP1, EML1, EML2, EPS15L1, ERCC1, ERN1, ERO1A, ESRRB, ETFA, EVI5L, EXOC6, EZH2, FAM168A, FAM20C, FAM91A1, FARP2, FBXL5, FBXO31, FBXO42, FGD4, FGF2, FKBP14, FKBP5, FNIP2, FOSL2, FRAT1, FRMD4B, FSD1L, FSTL1, GABARAPL1, GAS7, GEM, GEMIN7, GNGT1, GOLGA3, GPC6, GPD2, GPRIN1, GPSM1, GRAMD1B, GSTZ1, GTF2IRD2, GUCY2D, HABP4, HACD1, HAPLN3, HBEGF, HEG1, HERC3, HEXA, HEY1, HHIPL1, HIP1R, HIVEP1, HK1, HNRNPA0, HPCA, HPR, HPS4, HS6ST1, HSBP1L1, HSDL1, HSP90AA1, HSPB1, HTRA1, HYAL1, IFT122, IFT57, IGDCC4, IGHMBP2, IGSF9, IL18BP, ILRUN, IMPDH1, INTS5, IP6K3, IRF2BPL, JAG1, JMJD6, KAT2B, KCNH2, KCNQ1, KCNV2, KDM3B, KDM5B, KIAA1549, KIAA1614, KIAA1958, KIF1A, KIF1B, KIRREL1, KLF16, KLF6, KLHL8, KLKB1, KLRD1, KRABD2, KRT39, LAPTM4B, LASP1NB, LCA5L, LDB1, LDLR, LGALSL, LINGO1, LINGO3, LNP1, LNX2, LPCAT1, LPGAT1, LRIT1, LRP2BP, LRRC8A, LSM10, LSM12, MAB21L1, MACROH2A1, MADD, MAK, MAP1LC3B, MAP1LC3B2, MAP3K10, MAP6, MAPKAPK2, MAPKAPK5, MARCHF1, MATN2, MEAK7, MECR, MED18, MEGF9, METTL25B, MLEC, MLLT1, MMAB, MON1B, MPHOSPH9, MPP4, MREG, MRPL37, MRPS10, MRTFA, MSL1, MTCL1, MTCL2, MTMR7, MTOR, MTRF1L, MTUS1, MTX1, MVB12B, MXRA7, MYH15, MYO1D, MYO5B, MYO6, MYO7A, MYO9A, NAA38, NAF1, NAPSA, NAV1, NBEA, NBPF1, NCAPD3, NCEH1, NCKIPSD, NCOA1, NCOR2, NDRG1, NDUFA11, NDUFAF6, NECAB3, NECTIN1, NEURL1, NEUROD1, NFATC3, NIPAL1, NKPD1, NMNAT3, NMT1, NMUR1, NOL4L, NPAS4, NPIPB2, NR1I2, NRG4, NTM, NUDT19, NXNL1, OBSCN, ODF2, P3H3, PABPC4, PADI2, PAK4, PAQR4, PARD6B, PAX2, PCARE, PCBD2, PCBP3, PCBP4, PCSK4, PDC, PDCD6IP, PDZD8, PEBP1, PEX14, PFKP, PGBD1, PGF, PHF19, PHF5A, PHLPP1, PITPNM2, PITPNM3, PITRM1, PKDCC, PKP1, PLA2G4C, PLAAT3, PLCXD2, PLEKHA7, PLEKHA8, PLEKHB1, PLS1, PLXDC1, PLXDC2, PNPLA7, PNRC2, PODN, POLE4, POLR3H, POU2F1, POU6F1, PPARA, PPCDC, PPEF2, PPIL3, PPP1CB, PPP2R2B, PPP3CC, PPP3R1, PPT1, PRCD, PRDX5, PRKAA2, PRKAB1, PRKAR1B, PRKD3, PRMT1, PRMT2, PRMT7, PRNP, PROM1, PRPF19, PRPH2, PRR36, PSAP, PSKH2, PSMB5, PTGDS, PTGR3, PTPN13, PTPN20, PTPN9, PUM3, PWWP3A, PYGL, QPCT, QSOX2, RAB1B, RAB8B, RAD50, RAD9A, RALGPS2, RANGAP1, RASL12, RASSF2, RAX, RBBP5, RBP7, RCE1, RCN3, RCVRN, RD3, RDH8, REEP2, REXO1, RGR, RGS9BP, RHOF, RICTOR, RIMBP2, RNF150, RNF19B, RNF215, RNF6, RP1L1, RPGRIP1, RPL10A, RPL26, RPL30, RPL37, RPN2, RPP25, RPS10, RRP1B, RRP7A, RSU1, RTN4, RUSC2, SATB1, SCAMP5, SCAPER, SCN2B, SDC3, SDC4, SEC14L3, SEC16B, SEL1L3, SELENOI, SEMA4G, SETD3, SEZ6L2, SF3A2, SFI1, SGMS1, SH3BGRL2, SH3TC2, SIPA1L2, SIRPA, SIRPB1, SLC17A7, SLC1A7, SLC20A1, SLC23A2, SLC27A1, SLC35B2, SLC35E1, SLC44A2, SLC66A2, SLC7A2, SLC9D1, SLX4IP, SMIM20, SMIM36, SMU1, SNAP25, SNAPC4, SNN, SNU13, SNUPN, SNX25, SOWAHA, SPATS2L, SPOPL, SPRTN, SPRYD7, SPTBN1, ST3GAL3, ST6GALNAC2, STK35, STK39, STX4, SUDS3, SUSD3, SUSD6, SYCE1L, SYT6, TAB1, TADA2B, TBKBP1, TDRD7, TEAD3, TEF, TENT4A, TEX261, TFCP2, TFPI2, TIGD4, TJP2, TLE4, TLN2, TLR4, TMCC2, TMEM106A, TMEM108, TMEM109, TMEM151A, TMEM229B, TMEM50B, TMEM54, TMX4, TNFAIP3, TP53INP1, TPD52, TPM1, TPRG1L, TRAF1, TRAK1, TRIB2, TRIM13, TRIM62, TRIP4, TRMT9B, TSPAN3, TTLL4, TUB, TULP1, TULP4, TXNDC15, UBE2QL1, UBE3B, UBE4B, UBR2, UCKL1, UCP2, UMPS, UNC5C, UQCC2, USP10, VAMP2, VDAC1, VEZT, VGLL4, VLDLR, VMAC, VPS11, VPS26A, VPS37A, VPS37B, VPS37C, WDFY2, WDR5, WHRN, WIPF2, WNT10A, YBEY, YBX3, YKT6, YPEL5, YWHAZ, ZBTB1, ZBTB38, ZC3H7A, ZCCHC14, ZDHHC2, ZFYVE28, ZNF22, ZNF32, ZNF385B, ZNF395, ZNF439, ZNF444, ZNF554, ZNF609, ZNF782, ZNF787, ZPR1

Column: 41467_2022_33427_MOESM7_ESM.xlsx-AMD_GWAS-AMD_locus
Caption: Among AMD variants, **4**  Supplemental data 4
Genes (12): ABCA1, ACAD10, APOE, ARHGAP21, C3, CIMIP1, CNN2, COL8A1, RAD51B, SLC16A8, TGFBR1, TNFRSF10A

Column: 41467_2022_33427_MOESM7_ESM.xlsx-AMD_GWAS-Orozco_et_al_2020_target_gene_by_COLOC
Caption: Among AMD variants, **4**  Supplemental data 4
Genes (7): BAIAP2L2, BCAR1, HTRA1, RDH5, TNFRSF10A, TSPAN10, VMA12

Column: 41467_2022_33427_MOESM7_ESM.xlsx-AMD_GWAS-Target_gene_identified_by_CRE
Caption: Among AMD variants, **4**  Supplemental data 4
Genes (16): ABCA1, APOE, ARHGAP21, ARMS2, C3, CNN2, COL8A1, MARK4, NPLOC4, NRTN, RAD51B, SLC16A8, SRPK2, TGFBR1, TMEM97, TNFRSF10A

Column: 41467_2022_33427_MOESM7_ESM.xlsx-Glaucoma_GWAS-Glaucoma_locus
Caption: Among AMD variants, **4**  Supplemental data 4
Genes (55): ACOXL, ADAMTS8, AFAP1, ALCAM, ANKH, ATXN2, BCAS3, BICC1, CADM1, CADM2, CAV1, CDH11, CELF2, COL11A1, DDR2, EYA2, FAM13A, FBXO32, FNDC3B, GPM6B, GTF2E2, KLF5, LMO7, LMX1B, LOXL1, LPP, LRMDA, MAPT, ME3, MOV10, NPEPPS, PDE7B, PLEKHA7, PRKAG2, PRKCE, RAPSN, RARB, RERE, RIC8B, RSPO1, SIX6, SLC2A12, SMAD6, SMG6, SRSF3, STOX2, THSD7A, TMCO1, TMEM181, TRAPPC3, TRIB2, TRIOBP, TXNRD2, YAP1, ZNF638

Column: 41467_2022_33427_MOESM7_ESM.xlsx-Glaucoma_GWAS-Target_gene_identified_by_CRE
Caption: Among AMD variants, **4**  Supplemental data 4
Genes (34): ACOXL, AFAP1, ANKH, BCAS3, BICC1, CADM1, CDH11, CELF2, DDR2, EYA2, FAM13A, FBXO32, FNDC3B, GPM6B, HNRNPA1L3, KLF5, LRMDA, LTBP2, MAPT, ME3, PLEKHA7, PRKCE, PSMC3, RARB, SLC2A12, SMAD6, SRSF3, STOX2, THSD7A, TLCD5, TRIOBP, VCAM1, YAP1, ZNF638

Column: 41467_2022_33427_MOESM4_ESM.xls-Supplementary_Data_2-Gene_Name
Caption: Integration of SEs with transcriptome data revealed 2.**1**  Supplemental Data 1
Genes (349): ABHD12B, ABLIM3, ADM, AGPAT3, ALDOA, AMOTL2, ANKRD34A, ANKRD37, ANKRD53, ANP32E, ARGLU1, ARHGAP1, ARID3B, ARL4D, ARL5C, ARL8A, ARRDC3, ARTN, ASPHD2, ATF4, ATP6V0C, BBS12, BCL2L1, BEND5, BEST1, BHLHE41, BMF, BORCS6, BTG1, C1QL3, C1orf216, CABP5, CACYBP, CAP1, CASZ1, CBX2, CBX4, CBX8, CCDC177, CCDC184, CCDC85B, CDC42EP4, CDK16, CDK2AP2, CDK5R2, CDKN2C, CDKN2D, CELF6, CEP170B, CIMIP2A, CIPC, CITED2, CKB, CLK1, CLK3, CNPY2, COMTD1, COX8A, CPEB2, CPEB4, CPLANE2, CPLX4, CPNE6, CRB2, CRX, CSKMT, CTDSP1, CTNNBIP1, CUEDC1, CXCR6, CXXC5, CYB5R1, CYBC1, CYP26A1, CYP26C1, DBP, DCAKD, DCUN1D3, DDIT4, DHRS12, DNAJA1, DNAJB12, DUSP1, DUSP10, DUSP5, DYNLRB1, EBPL, EEIG1, EGLN1, EGLN2, ELFN1, ELOVL4, EMP3, ETF1, FAM124A, FAM222A, FBXL15, FBXO22, FOS, FOXO3, FRAT1, FRAT2, FTH1, FUZ, GABARAPL1, GALNT4, GDF10, GEM, GGPS1, GNAT1, GNB3, GPR37L1, GRB10, GTF3A, GUCA1B, GUCY2D, GUK1, H2AX, H2AZ1, HAPSTR1, HIP1R, HMBS, HMGB2, HMGN1, HNRNPH3, HS3ST3B1, HSBP1L1, HSP90AB1, HSPB1, HTRA1, ICMT, IER2, IFFO2, IGDCC3, IGDCC4, IGSF9, IMPDH1, INSM2, IRF1, IRF2BP2, IRF2BPL, JAG1, JARID2, JDP2, JUNB, JUND, KCNH2, KCNV2, KIAA1614, KLF16, KLLN, KPNB1, KREMEN2, LAMP1, LGALSL, LHX3, LNP1, LRFN4, LSM10, LSR, LYRM1, MAB21L1, MACROH2A1, MANF, MAP1LC3A, MAP6, MAPKAPK2, MAZ, MCL1, MED26, MFGE8, MKNK2, MLEC, MLLT1, MON1B, MORN4, MPP4, MREG, MRPL16, MRPS10, MRPS14, MRPS23, MSL2, MTFP1, MTIF3, MTRF1L, MXD1, MYL6B, MYO18A, NEUROD1, NFYB, NMUR1, NR4A2, NRTN, NTNG2, NXNL1, OAZ1, OAZ2, OTUB1, OTX2, OXLD1, PADI2, PAQR4, PCARE, PCBP1, PCBP4, PCIF1, PDE6G, PKDCC, PLEKHB1, PLEKHF2, PLXDC1, PNRC2, POC1B-GALNT4, POLE4, PPEF2, PPT1, PPTC7, PRKAB1, PRNP, PRPH2, PRR14, PRR36, PRRT2, PSMB5, PTMA, PTMS, PWWP2B, PWWP3A, QSOX2, RAB35, RAB8B, RARA, RASSF2, RAX, RAX2, RBM14, RBM15B, RBP3, RCE1, RCVRN, RD3, RDH8, REEP2, RGS9BP, RHO, RNF19B, ROM1, RPL26, RPL30, RPN2, RPP25, RPS19BP1, RS1, RUSC2, SEMA4C, SERINC4, SH3BGRL2, SHF, SLC20A1, SLC25A28, SLC25A33, SLC2A1, SLC35B2, SLC35H1, SLC66A2, SLC7A5, SMIM36, SMPD3, SNCB, SNN, SNRNP27, SNX18, SOX12, SPOPL, SPRY2, SRF, SRSF1, SRSF10, SSBP3, STK24, SUSD6, SYCE1L, SYNGR1, TADA2B, TAF11, TAGLN2, TBC1D10A, TBKBP1, TEF, TEX261, TIGD4, TLCD5, TLE5, TMCC2, TMEM109, TMEM138, TMEM201, TMEM250, TMX4, TOB1, TOB2, TP53INP1, TP53INP2, TPRG1L, TRIB2, TRIM8, TSPAN3, TSPAN5, TTYH3, TUBB4B, TULP1, TXNDC11, UBALD1, UBAP1L, UBC, UBE2Q2, UCKL1, UNC119, UQCC2, USP1, USP2, VAMP2, VAMP3, VASH1, VDAC2, VEGFA, VEZF1, VPS37B, VPS37C, WDR5, WNT10A, WSB1, YKT6, YPEL2, YPEL5, YTHDF1, YWHAG, YWHAZ, ZBTB18, ZBTB34, ZDHHC22, ZFAND5, ZFP36L2, ZMYND19, ZNF219, ZNF488, ZNF787, ZNF875

Column: 41467_2022_33427_MOESM4_ESM.xls-Supplementary_Data_2-Gene_ID
Caption: Integration of SEs with transcriptome data revealed 2.**1**  Supplemental Data 1
Genes (348): ABHD12B, ABLIM3, ADM, AGPAT3, ALDOA, AMOTL2, ANKRD34A, ANKRD37, ANKRD53, ANP32E, ARGLU1, ARHGAP1, ARID3B, ARL4D, ARL5C, ARL8A, ARRDC3, ARTN, ASPHD2, ATF4, ATP6V0C, BBS12, BCL2L1, BEND5, BEST1, BHLHE41, BMF, BORCS6, BTG1, C1QL3, C1orf216, CABP5, CACYBP, CAP1, CASZ1, CBX2, CBX4, CBX8, CCDC177, CCDC184, CCDC85B, CDC42EP4, CDK16, CDK2AP2, CDK5R2, CDKN2C, CDKN2D, CELF6, CEP170B, CIMIP2A, CIPC, CITED2, CKB, CLK1, CLK3, CNPY2, COMTD1, COX8A, CPEB2, CPEB4, CPLANE2, CPLX4, CPNE6, CRB2, CRX, CSKMT, CTDSP1, CTNNBIP1, CUEDC1, CXCR6, CXXC5, CYB5R1, CYBC1, CYP26A1, CYP26C1, DBP, DCAKD, DCUN1D3, DDIT4, DHRS12, DNAJA1, DNAJB12, DUSP1, DUSP10, DUSP5, DYNLRB1, EBPL, EEIG1, EGLN1, EGLN2, ELFN1, ELOVL4, EMP3, ETF1, FAM124A, FAM222A, FBXL15, FBXO22, FOS, FOXO3, FRAT1, FRAT2, FTH1, FUZ, GABARAPL1, GALNT4, GDF10, GEM, GGPS1, GNAT1, GNB3, GPR37L1, GRB10, GTF3A, GUCA1B, GUCY2D, GUK1, H2AX, H2AZ1, HAPSTR1, HIP1R, HMBS, HMGB2, HMGN1, HNRNPH3, HS3ST3B1, HSBP1L1, HSP90AB1, HSPB1, HTRA1, ICMT, IER2, IFFO2, IGDCC3, IGDCC4, IGSF9, IMPDH1, INSM2, IRF1, IRF2BP2, IRF2BPL, JAG1, JARID2, JDP2, JUNB, JUND, KCNH2, KCNV2, KIAA1614, KLF16, KLLN, KPNB1, KREMEN2, LAMP1, LGALSL, LHX3, LNP1, LRFN4, LSM10, LSR, LYRM1, MAB21L1, MACROH2A1, MANF, MAP1LC3A, MAP6, MAPKAPK2, MAZ, MCL1, MED26, MFGE8, MKNK2, MLEC, MLLT1, MON1B, MORN4, MPP4, MREG, MRPL16, MRPS10, MRPS14, MRPS23, MSL2, MTFP1, MTIF3, MTRF1L, MXD1, MYL6B, NEUROD1, NFYB, NMUR1, NR4A2, NRTN, NTNG2, NXNL1, OAZ1, OAZ2, OTUB1, OTX2, OXLD1, PADI2, PAQR4, PCARE, PCBP1, PCBP4, PCIF1, PDE6G, PKDCC, PLEKHB1, PLEKHF2, PLXDC1, PNRC2, POC1B-GALNT4, POLE4, PPEF2, PPT1, PPTC7, PRKAB1, PRNP, PRPH2, PRR14, PRR36, PRRT2, PSMB5, PTMA, PTMS, PWWP2B, PWWP3A, QSOX2, RAB35, RAB8B, RARA, RASSF2, RAX, RAX2, RBM14, RBM15B, RBP3, RCE1, RCVRN, RD3, RDH8, REEP2, RGS9BP, RHO, RNF19B, ROM1, RPL26, RPL30, RPN2, RPP25, RPS19BP1, RS1, RUSC2, SEMA4C, SERINC4, SH3BGRL2, SHF, SLC20A1, SLC25A28, SLC25A33, SLC2A1, SLC35B2, SLC35H1, SLC66A2, SLC7A5, SMIM36, SMPD3, SNCB, SNN, SNRNP27, SNX18, SOX12, SPOPL, SPRY2, SRF, SRSF1, SRSF10, SSBP3, STK24, SUSD6, SYCE1L, SYNGR1, TADA2B, TAF11, TAGLN2, TBC1D10A, TBKBP1, TEF, TEX261, TIGD4, TLCD5, TLE5, TMCC2, TMEM109, TMEM138, TMEM201, TMEM250, TMX4, TOB1, TOB2, TP53INP1, TP53INP2, TPRG1L, TRIB2, TRIM8, TSPAN3, TSPAN5, TTYH3, TUBB4B, TULP1, TXNDC11, UBALD1, UBAP1L, UBC, UBE2Q2, UCKL1, UNC119, UQCC2, USP1, USP2, VAMP2, VAMP3, VASH1, VDAC2, VEGFA, VEZF1, VPS37B, VPS37C, WDR5, WNT10A, WSB1, YKT6, YPEL2, YPEL5, YTHDF1, YWHAG, YWHAZ, ZBTB18, ZBTB34, ZDHHC22, ZFAND5, ZFP36L2, ZMYND19, ZNF219, ZNF488, ZNF787, ZNF875
